Paper: PMC13785311
Gene lists read by software from the paper's tables and supplementary files (Rummagene). Names were converted to human gene symbols, whatever the organism studied; row order is not kept.

Column: v1.xml-Table_3-Item
Genes (5): C12orf57, C3, C4A, C5, C7

Column: Supplementary_file_1.docx-4-No
Genes (8): C12orf57, C2, C3, C4A, C5, C6, C7, C9
